Source: Rummagene, which extracts columns of genes from supplementary tables. Genes are given as human symbols even where the study used another organism, and not in the table's order.

Genes (38): ACO1, BTNL2, C11orf71, CDK2, CRCT1, GAB1, GSDMA, GSDMB, HLA-DOA, HLA-DQA2, HLA-DQB1, HLA-DRA, IKZF4, IL13, IL18R1, IL2RB, IL33, IL33R, IL6R, LRRC32, NDFIP1, NOTCH4, ORMDL3, PBX2, PCDH20, PDE4D, PRKG1, PYHIN1, RAD50, RORA, SCG3, SLC22A5, SLC30A8, SMAD3, TBXT, TSBP1, TSLP, ZNF665
Column: fgene-04-00103.nxml--Gene
Caption: near more than 40 genes have been reported to be associated with asthma (Table **A1**)  Published asthma associated SNPs in the GWAS catalog as of January 15, 2013IL6RPYHIN1CRCT1DENND1B, CRB1IL1RL1, IL18R1IL18R1,IL1R1IL1RL1IL18R1LOC729675GAB1NDFIP1C5orf56TSLPIL13SLC22A5RAD50PDE4DBTNL2, HLA-DRATHLA-DOAHLA-DQA2HLA-DQB1HLA-DRABTNL2PBX2NOTCH4C6orf10HLA, DPB1HLA-DQSLC30A8ACO1IL33PRKG1LOC338591LRRC32C11orf71IKZF4CDK2PCDH20RORASMAD3SCG3ORMDL3GSDMBGSDMAZNF665KIAA1271IL2RB

Paper: PMC3668139
